Paper: PMC10838339
Source: Rummagene, which extracts columns of genes from supplementary tables. Genes are given as human symbols even where the study used another organism, and not in the table's order.

Column: 41467_2024_45352_MOESM4_ESM.xlsx-Figure_7d-Unnamed_1
Genes (7): FASLG, GNLY, GZMB, GZMH, GZMK, GZMM, PRF1
